Paper: PMC12487324
Source: Rummagene, which extracts columns of genes from supplementary tables. Genes are given as human symbols even where the study used another organism, and not in the table's order.

Column: 13024_2025_892_MOESM2_ESM.xlsx-S5_-_bulk_cog_genes-Gene
Genes (52): ABI2, ADAMTS2, ALDH1A1, APC, APLN, ARHGEF10L, ATF7IP2, BAIAP2L2, CAPN2, CDIPT, CDK2AP1, CIC, COPZ1, DCAF11, DHX38, DNAH5, DNAJC18, FBXO2, FFAR4, FHIP1B, GARNL3, INTS13, IRAK1, KIF1A, KIF1B, KIF5A, LIMD2, LRRC42, LZTS1, MCF2L2, MCUR1, MEIS3, MPPED2, MTMR10, MYRIP, NRXN3, PAFAH1B3, PAIP1, PLEKHM2, PLK2, PLPP1, PRTN3, RFX5, SAP30L, SEPTIN8, SLC6A9, SMARCA1, TBC1D9B, TCEA3, TRIR, VAV3, ZNF853

Column: 13024_2025_892_MOESM2_ESM.xlsx-S13_-_sn_DEGs_cell_types-Unnamed_0
Genes (20): APOE, ATP8B1, DNAJA4, DNAJB1, GFAP, HSP90AA1, HSP90AB1, HSPA1A, HSPA1B, HSPA6, HSPH1, KIF26B, LINGO1, MEF2C, PLCG2, RBFOX1, RELN, SST, SSTR1, SSTR2

Column: 13024_2025_892_MOESM2_ESM.xlsx-S20_-_sn_DEGs_subtypes-Unnamed_0
Genes (10): ATP8B1, KIF26B, MEF2C, QPCT, RBFOX1, RELN, SST, SSTR1, SSTR2, TCN1

Column: 13024_2025_892_MOESM2_ESM.xlsx-S21_-_RBFOX1_partners-node1
Genes (29): ADGRL3, ASTN2, BCL11A, BICC1, BICD1, CACNA2D3, CADM2, CCSER1, CDH10, CDH12, CDH9, CELF4, CNTN4, CNTNAP2, DCC, DPP6, EFNA5, ELAVL2, FAT3, GPC6, HDAC9, KCNJ5, LHFPL3, LRP1B, NPAS3, PPP2R2B, ROBO1, RYR2, TMCC3

Column: 13024_2025_892_MOESM2_ESM.xlsx-S21_-_RBFOX1_partners-node2
Genes (29): CADM2, CDH10, CDH12, CDH9, CELF4, CNTN4, CNTNAP2, DPP6, ELAVL2, EPHA7, GPRIN3, GRIK2, KCNIP1, LRP1B, MAFB, NFASC, NXPH1, PCDH15, PPP2R2B, RBFOX1, ROBO1, RUNX1T1, RYR2, SLC8A1, SMYD3, TENM2, TMTC2, UNC13C, XYLT1
